Paper: PMC4166677
Source: Rummagene, which extracts columns of genes from supplementary tables. Genes are given as human symbols even where the study used another organism, and not in the table's order.

Column: ijc0134-2359-SD10.docx-0-Gene_Label
Caption: genes show evidence for ectopic expression or up-regulation in various cancer types (Supporting Information **Table S5**)  Supporting Information
Genes (41): DAZ2 FKBP6 CHEK2 DAZ1 NEK5 PIWIL1 TAF6 NEK1 MEIOB NANOS3 ESRP1 DAZ4 TXNL1 ESRP2 OVOL1 RPS5 TGIF2LX NANOS2 OVOL2 OVOL3 BOLL DAZL TGIF2 PIWIL4 CPEB1 TUBG1 MRE11 NANOS1 YTHDC2 BICC1 RPS19 NEK3 RNF17 TDRD7 TXN TGIF2LY DDX4 TAF6L DAZ3 TDRD9 PIWIL3

Column: ijc0134-2359-SD10.docx-0-Ensembl_ID
Caption: genes show evidence for ectopic expression or up-regulation in various cancer types (Supporting Information **Table S5**)  Supporting Information
Genes (45): DAZ1 NANOS3 TGIF2LY DDX4 DAZ3 DAZ4 DAZ2 TDRD7 RPS19 PIWIL1 CHEK2 TXNL1 RNF17 DAZL FKBP6 ESRP1 BICC1 MEIOB TAF6L MAEL SYCP1 OVOL2 CPEB1 NANOS2 PIWIL3 TAF6 TGIF2LX NEK5 PIWIL2 NANOS1 TUBG1 OVOL1 YTHDC2 TDRD9 NEK3 NEK1 PIWIL4 TGIF2 BOLL TXN ESRP2 OVOL3 RPS5 MRE11 TDRD1

Column: ijc0134-2359-SD8.docx-0-Gene_name
Caption: as testis- or testis/brain restricted. Nineteen genes exhibit such an expression profile (Supporting Information **Table S3**)  Supporting Information
Genes (43): TXN TDRD9 ESRP1 TDRD1 TGIF2LY DAZL TGIF2 BOLL MEIOB NEK3 CPEB1 DDX4 OVOL3 TDRD7 DAZ2 OVOL1 PIWIL3 TXNL1 TAF6L CHEK2 PIWIL4 NANOS3 ESRP2 NEK5 PIWIL2 TUBG1 RPS19 MAEL YTHDC2 RPS5 TGIF2LX MRE11 DAZ1 NANOS2 BICC1 OVOL2 NEK1 TAF6 RNF17 PIWIL1 SYCP1 NANOS1 FKBP6

Column: ijc0134-2359-SD6.docx-0-Human_orthologues
Caption: using the databases Flybase,21 Homologene22 and Ensembl23 as well as literature search (Supporting Information **Table S1**)  Supporting Information
Genes (15): TDRD7 SYCP1 TGIF2 TDRD9 RPS5 CHEK2 DDX4 RPS19 BICC1 MEIOB MRE11 YTHDC2 TUBG1 FKBP6 MAEL

Column: ijc0134-2359-SD6.docx-0-Human_Ensembl_IDs
Caption: using the databases Flybase,21 Homologene22 and Ensembl23 as well as literature search (Supporting Information **Table S1**)  Supporting Information
Genes (14): RPS19 RPS5 DDX4 FKBP6 YTHDC2 MRE11 BICC1 TDRD7 TGIF2 CHEK2 SYCP1 MAEL MEIOB TDRD9

Column: ijc0134-2359-SD9.docx-0-Gene_name; ijc0134-2359-SD9.docx-0-Ensembl_ID
Caption: significantly up-regulated in 11 distinct cancer types (Fig. 3, Supporting Information Fig. S3 and **Table S4**)  Supporting Information
Genes (31): DAZ4 NEK3 RPS5 NANOS3 OVOL2 DAZ3 NANOS1 TXN TXNL1 RNF17 TGIF2LY PIWIL1 ESRP1 OVOL1 YTHDC2 MRE11 DAZ1 ESRP2 SYCP1 TUBG1 PIWIL4 TGIF2 DAZ2 RPS19 CHEK2 TAF6 DAZL NEK1 PIWIL2 TAF6L MAEL
